Paper: PMC7966224
Source: Rummagene, which extracts columns of genes from supplementary tables. Genes are given as human symbols even where the study used another organism, and not in the table's order.

Column: 421_2021_Article_4594.nxml--Target
Caption: Total RNA (**1**)  List of primers used for qPCR analysisHPRT1NFE2L2NRF1PDK4TFAMPPARAGABPASIRT1SLC2A4SOD2Total PGC1APGC1A-ex1aTruncated PGC1A
Genes (10): NFE2L2 PDK4 PPARA SIRT1 NRF1 TFAM SOD2 HPRT1 GABPA SLC2A4
